Source: Rummagene, which extracts columns of genes from supplementary tables. Genes are given as human symbols even where the study used another organism, and not in the table's order.

Genes (5): GAPDH KDM2B MLKL RIPK1 RIPK3
Column: sciadv.adi1782_sm.pdf-6-Genes

Genes (7): ALKBH7 JMJD6 KDM2B P4HA1 PHYH PHYHD1 TET2
Column: sciadv.adi1782_sm.pdf-7-Gene_Symbol

Paper: PMC11023509
